Gene lists read by software from the paper's tables and supplementary files (Rummagene). Names were converted to human gene symbols, whatever the organism studied; row order is not kept.

Genes (6): C7 C5 C2 C3 C6 C4A
Column: 12984_2020_Article_674.nxml--Patient
Caption: Tables **5**  Evaluative indices after 3 months of conventional therapyC1C2C3C4C5C6C7C8

Paper: PMC7178610
